Paper: PMC2886662
Source: Rummagene, which extracts columns of genes from supplementary tables. Genes are given as human symbols even where the study used another organism, and not in the table's order.

Column: v1.xml-Table_1-Cell_Type
Genes (16): ATM, CASP2, FOXO3, GML, HK2, IFNB1, MDM2, MDM4, PCBP4, PIDD1, RELA, SESN2, TNF, TNFRSF10D, TP73, WT1
